Paper: PMC3567149
Source: Rummagene, which extracts columns of genes from supplementary tables. Genes are given as human symbols even where the study used another organism, and not in the table's order.

Column: pcbi.1002887.s007.txt--GeneSymbol
Caption: microarrays to measure global expression differences between these cells, identifying 1,623 differentially expressed genes (**Table S1**)  List of differentially expressed genes between the U87H and U87DK cells. Columns are: Affymetrix probe ID, official gene symbol, gene name, UniGene ID, (remaining columns are output from limma) log base 2 fold change of the probe in U87H cells relative to U87DK cells, average log base 2 expression of the probe over all arrays, moderated t-statistic, raw p-value, adjusted p-value, log-odds that the gene is differentially expressed.(TXT)  Click here for additional data file
Genes (1517): AKR1A1, WWTR1, EMC3, PSMA5, SIKE1, CD81, SETBP1, TSPAN31, FBN1, SLC39A8, TPGS2, DHCR7, CTTNBP2NL, C17orf58, TIPARP, AP4S1, WIZ, NKX6-2, FKBP15, TMEM158, ACTG2, BTN3A1, NGEF, THEM4, ORC6, BIN1, H2AJ, TBCE, QPRT, MTX1, ARL4C, CEP44, KDELR3, CGREF1, DPYSL2, FAM3C, RPA1, KLF10, ME2, PPP4C, CSDE1, PNMA2, PCDH17, HTRA1, SPA17, CERCAM, MIF, ZIC2, PI4K2A, CNOT8, GSTM4, GOLGA3, LPAR1, PAMR1, MBNL2, IGFBP2, SLCO4A1, NPC1, SLC39A6, ABCG2, GPR180, ACAD8, NR0B1, RCOR3, PPP1CA, ZMAT5, UBE4A, STON2, WLS, ATP6V1G1, NME5, SEPTIN11, DPH3, WDR48, WDR27, ELAPOR1, TOP2A, ST3GAL5, BDKRB2, WDR41, CLCN7, BEX3, PLSCR1, SYT11, GNAS, ANAPC4, POFUT4, AFDN, TNPO1, S100A10, ZNF688, PPP2R1B, NARF, SERPINB8, RPS2, SNX7, KCNN2, HMGB3, ATP9A, POLI, CELF2, EIF1, SYNCRIP, CNDP2, CEP41, OBSL1, FAM133A, THADA, EMC8, DLC1, TMEM250, SKP1, COL12A1, PTN, KIAA0930, THYN1, GAS6, HOMER1, FGF14, ADD2, PLPP3, KRCC1, TREX1, PIK3C3, SCAMP1, TMEM184C, LAMB1, YIF1A, NAT8, RIPK4, MOXD1, POGLUT2, UCHL1, E2F7, FAAP20, GINS3, PEBP1, SACM1L, TRIM21, ILF2, GEMIN5, MORC2, SAMD4B, CBS, MTHFD1, XPNPEP1, SCN10A, SF3B2, BGLAP, ZNF622, IFT20, SSR2, PLAU, SLC16A6, MMP3, MAPKAPK2, BTN3A2, GTF3C5, AHCYL1, CLDND1, SETD7, FAM114A2, SAXO4, CLN5, CMBL, PNISR, MAPDA, DNAAF5, CCNYL1, SLC2A1, PLPP5, NDRG1, CLEC2B, DDAH1, ZNF195, SLC27A5, GSTT1, LOXL3, MRPL9, EGLN1, COIL, RIPOR1, DDX49, UBE2G1, ARK2N, CYB5B, CRLF3, RNF20, MANEAL, PNPLA3, SPCS3, ARFGAP1, QNG1, SREK1IP1, APOA4, JTB, MFAP2, PLPP7, TALDO1, ANKRD10, TXNDC12, CALHM2, TPST2, P4HA1, SFR1, RBFOX1, SLC9D1, NDE1, COMMD6, PARD3, RBM34, ADI1, CRTAP, PDE8A, SNRPE, MAP2K6, NDUFA12, SAV1, ARL2BP, SLC1A3, DUSP4, VWA5A, EIF2S1, BDKRB1, CHKA, SEPTIN6, TAF1L, IPO9, L3HYPDH, TNFRSF21, FADD, ADGRA3, TUFT1, KDM5B, FLNC, OLFML2A, YBEY, PPA2, N4BP3, TXNIP, SMYD3, IER3IP1, GATAD2A, PMEPA1, ATP6V0D1, SRSF7, CYP26B1, C1orf56, ATL1, SP4, HSPA4L, UPF3A, C8orf48, HSPA13, IBSP, TMEM245, SLC1A1, FOXN3, SLC7A11, SKP2, TNFAIP1, NTNG1, SGCE, ARX, PRXL2C, RAB4B, ISYNA1, WIPF2, AARS1, RBM48, MARCHF8, TFDP1, PIR, MARVELD1, RAB31, FZD8, XRCC4, MPHOSPH6, RIMS3, ESS2, DIAPH2, CADPS, NHERF4, ASAP2, IL15RA, CHLSN, CAV1, MAP3K20, MYLK, PLS1, KCTD4, GSTP1, AQP9, CHURC1, CHST1, ZNF599, MAP4K5, NUP88, NPC2, PPARA, SLC33A1, S100A4, ARSL, PCYOX1, BMERB1, PKNOX1, AMIGO2, CYBC1, SP100, PTS, VPS4A, PDE7A, ARPC5L, MLPH, TAGLN, WNT3, KDM3A, BNIP3, STK24, CNOT11, CCDC86, COX4I1, LRFN4, SRRT, PYCARD, SNUPN, PDGFRA, PRMT6, GJA1, MTNAP1, PTPRH, RORA, MTMR1, WDR3, TNFRSF11B, SERPINB6, ZKSCAN1, PRPF3, INSYN2B, CCNB1, TBC1D9, ZNF281, TBC1D8B, PDIA6, FHL1, CD2, USP38, EPHB2, HSPA8, SCAF11, PDPN, FRMD4A, KIF20A, GIGYF2, ZNF10, ABCC4, MAP2, SLIT2, SPAG5, KIAA0040, DCAF4, CALM1, FZD6, NAE1, SEC14L2, C1S, DOCK5, SLF1, PPM1D, ANKRD37, TSSC4, HIGD1B, BUB3, MEGF11, MBP, PACRGL, SYNPO, THY1, PDHB, PLPP4, SPAST, ADGRF4, GSTA4, ZNF232, STOM, STXBP1, OXSM, TMEM63C, TMEM120A, GALNT5, NMU, CCNG2, EPAS1, HERC4, LNX1, TSPAN6, PCID2, ADAM2, F11R, EXOC8, EEF2K, CDK5, SMAD4, MED24, HACL1, MLF1, C14orf119, RAB27B, HLA-B, HBP1, HILPDA, SF3B3, TMTC1, SORBS2, GALNT7, B3GNT2, PTGFRN, DMAC1, LRRC15, KCTD12, CSF1R, HLA-DQA1, WAS, DAP3, SEC24B, EXOSC6, NDUFV1, TTF2, TCEA3, MAGEA1, POLR3GL, SMIM7, NFXL1, MRPL27, TNFRSF10B, C1orf54, IL13RA2, NUP98, UGGT2, EIF2A, EVX1, SUGCT, REEP3, VMA21, STC1, SNAP23, DCLK1, TDRD10, PSEN1, CSRP2, PHTF1, METTL3, GAS2L1, LOXL2, FANCL, MAPT, FBXW2, ZNF398, TMTC4, ZNRF1, STN1, SEC62, UAP1, IMPA1, CTSL, EFNA5, TTC17, BNIP3L, MAPKAP1, PDIA3, PRRG3, KRT80, MYNN, ITGA2, SVIL, TFAP2C, SRGN, FOXF1, LMCD1, ATP5F1A, PARP8, RFX5, IGFBP7, SAMSN1, ULBP2, ENC1, ADAM12, RAN, NSUN5, NAMPT, PSMC2, BCL2L13, CD2BP2, TM2D2, DDX31, BID, DUOXA2, EIF2AK3, RCAN1, MSANTD2, GALNT18, LRBA, PRMT2, SMAD2, ZNF44, MED13, NID1, NIT1, CIMAP1B, TMEM100, ZSWIM7, ATP6V0D2, SSX2, HMX2, HAUS1, TFRC, PKIA, SETD9, PTMA, SF3B4, ING3, TUBB2A, FRS2, PGRMC1, MDH2, CRYZL1, RAB4A, VAV3, COL6A1, PRPF40A, INPP5F, CHI3L1, KYNU, CTSO, DCP1B, UTP6, LRRC8A, B4GALNT3, HECW2, ATP5PB, MRPS16, DEGS1, BABAM2, KLRC3, FUT8, PLPPR4, PRPF38B, CSTA, PPP1R2, PPM1M, MAZ, AZIN1, PON2, PPARG, TRAPPC4, VAC14, SOCS6, ADAP1, DCLRE1B, STAM2, DNAJB11, MYEF2, ZNF697, PDGFC, NT5DC2, SRP72, VRK1, CLN8, TIMP3, AKR1C2, RPL17, CDH11, BBIP1, PCDH18, SRPRA, PMS1, FKBP1B, PFKFB3, MSRB3, CTR9, UBAC2, PALLD, CD70, ARRDC3, TCF7L2, TPBG, FAM20B, SMIM12, PI4KB, ZC3HAV1L, MRPL11, CDC16, SPACA4, USP16, MFGE8, PRKCE, GPX8, IGSF8, DPP3, BANF1, GGCX, TBX3, USP18, HDAC11, UFD1, PMVK, PTPRM, NTPCR, MTREX, MYO1D, C1orf50, SPIRE2, P2RY8, ARL4A, MCUR1, BCL11B, TFAM, FSTL1, NUFIP2, GAMT, GFPT2, TMOD1, ABITRAM, NNMT, PMPCB, RAB13, GGT7, RASA3, NMNAT2, DPH5, PHLPP2, DHRS13, WDR11, LHX6, ZBTB38, UTP4, EFNB2, FUCA2, LTBP2, SPOCK1, CHTOP, TMEM50B, MCAM, SERINC3, CAMTA1, LIG4, RUNX1, CTSK, TRIM13, SVEP1, PDE5A, ZBED8, SLC22A23, TPM3, CSNK2A2, EIF4EBP2, KCMF1, SLC7A6, VAMP5, ASPHD2, FAM13A, SERP1, DIO2, RPE, LIMD1, CGGBP1, EEIG1, PLOD2, BCL6, VASN, MRPS6, IGFBP1, WNT5A, LMAN1, MVB12B, CCDC167, CEP15, LDOC1, RBPMS, LAMP1, BHMT2, SYNDIG1, GINS2, ID3, CD82, CD33, HDGFL3, GLMP, PRDX6, SMIM20, FAM167A, STAG1, ATL3, ETV1, M6PR, HARS1, WWOX, LY6E, ADCY7, RHOG, H2BC12, NQO2, VEGFA, TIMM21, DR1, ALAS1, LAMC1, PERP, TOMM70, ADSL, LAPTM4B, KLHL5, DOCK1, RSBN1, FBXL3, COL26A1, PARM1, HEG1, IL11, RWDD2B, ZBTB4, DOK6, DNALI1, SYNPO2, IL7R, DHRS7B, DRAP1, RRAD, YIPF5, PRXL2B, DVL1, ANKRD55, TSPAN4, RAB1B, POLB, SLC35B4, SDC2, CFAP68, TPP1, ACVR1B, PUS7L, SLC48A1, GCHFR, ARHGEF3, EPDR1, RRAGC, ESRRA, GNA13, LOX, FNDC3B, PTPRK, UBE2D3, GLI2, ARFGAP3, EPHA2, SPATA33, F2RL2, SLC71A1, SEMA3C, INKA2, GPC6, RPL35A, ZNF394, CDH4, TVP23B, FOSL1, TGFBI, CLCC1, UBB, TSHZ1, MSTO1, SH3D19, PTPRN2, PACRG, FGG, RFTN1, RFWD3, CLIP3, CTTN, CD300C, KHDC4, SLITRK6, MEST, PRICKLE2, CENPU, VPS25, SLC10A1, CCN2, WASF3, SLC6A13, FZD1, UBE2QL1, PRKAG2, IL1B, USP4, PRPF38A, TOR3A, ST8SIA5, SIMC1, SYNRG, ATR, TSNARE1, HYLS1, MXRA8, ANKMY2, CARD10, ZFPL1, PSMB8, ELP2, AIDA, NAAA, SPG21, ZDHHC17, ABCE1, LRRC49, ASIC4, SAP30L, C3orf38, IPO5, MYCBP, ARRDC4, F8, PAQR5, ADGRE1, DUSP14, TMEM167B, PREX1, ISOC1, SLC30A7, LTBP1, ANGPTL4, CBX2, AKR1C3, BTN3A3, TCF4, TRIOBP, GNAQ, NQO1, NIPSNAP1, POLR3G, VAT1L, DYNLL1, ILRUN, DERL2, PPP3CA, COPS4, MACROD1, IDS, EPM2AIP1, SPRY2, ELMOD2, ZDHHC7, RTN2, ANKH, AIFM1, HPN, FPR1, COL13A1, LEF1, SUCO, CARS1, NXT1, CSNK1D, TUBA4A, AP2A2, PDCD6IP, VPS4B, GFPT1, NXPE1, TAPT1, ITPR1, CTBS, ARMCX2, NSFL1C, NOL10, GDPD3, TTI1, AGA, SRSF10, C9orf50, DNAJB6, ABCD3, MRS2, TMX3, COL7A1, BCCIP, TSPAN13, C2orf42, IRF2BP2, TPM1, NECTIN3, EFEMP1, SLC16A3, FBXW7, MAPK1, UBASH3B, PADI4, IQCK, PAX4, NSDHL, MDM2, CYBA, MOCOS, VPS11, LYST, CA13, PIGY, GINS4, UFL1, FLRT2, SEC11C, C9orf40, HOXC10, SIK1, CCL2, KITLG, FADS2, TIRAP, FERRY3, MTMR4, RGS4, PGAM2, PRSS23, RTN1, EXTL2, KRTAP1-5, EML2, ARPP19, MAT2A, RNH1, ST7L, TMEM98, PRDX2, SPAG4, WARS1, ICOSLG, PHYKPL, SERP2, CYRIA, MYD88, PIAS2, TLR3, DUT, STAT3, GJC1, GPN1, DUSP10, SDF2, STAMBPL1, GLB1L2, PPP2R3C, MBD1, ANO2, UBXN10, STC2, LAMP2, OBI1, PLEKHA2, SAMD9, DISP1, IL7, IL18BP, LARP6, PTRHD1, ALPK2, SCD, MMP1, SET, TRIM47, SASS6, RAP1GAP2, GNG7, DDIT4, SSR3, MCM3, RNPEP, ABCC3, MZT1, CXCL8, ANKRD28, GPRASP2, TGFA, ERLIN1, AP4B1, RAP1GDS1, MAGED1, SSX2IP, TBL2, WDR5B, LYNX1, RNF130, NOTCH2, DPP8, PDZD8, SOD1, HMBS, ENPP4, SLC16A2, BECN1, NETO2, FHAD1, RPS27, TMEM54, UQCC1, MRPL22, PTER, HMGCS1, VPS45, CA12, BUB1B, PTPRE, ITGB8, PPT1, LAYN, TMEM203, FEM1B, C2CD2, TNIK, SV2A, BORA, GLRX5, STAT1, FAM107A, COPZ2, BCR, CLTA, CHID1, ENPP2, PTPRS, GSTM1, AIF1, ACVR1, MVD, RBPJ, CRABP2, FEZ1, SHC1, ALDH7A1, MPP1, C3, IFNGR1, HRH1, UBE2NL, KDSR, C18orf32, EFEMP2, IRX5, GGPS1, BAG6, AKR1C1, B3GNT4, VPS50, IFNGR2, P4HA2, PAIP2, LTAP1, AKR1B10, RPS6KA2, TMEM108, BAG2, IGFBP4, SNCA, FARP1, MLLT10, PPP4R3B, TIMM8B, LYSMD2, GNPDA1, COL1A1, SIGLEC15, SHISAL1, MAPK10, RABGAP1L, KLHL4, SEL1L3, MARCKSL1, MTMR11, PAPSS2, PROCR, EMSY, RGS3, RAB1A, PTTG1IP, GRK5, LAMTOR5, HSD17B11, KIF2C, MCTP1, ZPR1, ARNT, KIFAP3, COL15A1, SNAPIN, EHD3, RCHY1, FAM107B, KIAA1217, GCNT1, TGFBR2, ANXA5, DIRAS3, MXI1, GPAM, FAM162A, TRIB1, TAF1D, SDAD1, RPRD1A, CALHM6, ADCYAP1R1, CORO1B, SAE1, ANXA1, RNPS1, GLT8D1, AFF1, THBS2, EBF1, GTF2E1, LYPD1, HOXA7, CHDH, DEDD2, MAPK1IP1L, SLC35D2, ASGR2, C21orf91, KRT222, STARD8, NSL1, HMMR, TTLL4, ARHGEF7, DYM, CTTNBP2, DCBLD1, ERAP2, SOAT1, GMPR, CCKAR, NARS1, MAFF, MRPL23, PAM, LGALS8, TCAIM, PCCB, ANXA7, HBEGF, SRSF5, INO80C, IRAK2, PSMB4, C1QTNF1, ANKRD29, CLU, TRIM4, IER3, ITGA9, CRELD2, FIBP, DRC1, CD44, ANTXR1, RASSF4, GPX1, TRIM16, SLC12A8, PRPSAP1, H2AC25, TMEM128, FBLN1, ITGA6, RTTN, TXNL1, AZI2, CYB5A, APOBEC3B, IMPA2, GIPC1, ACTA2, IGFBP3, PCDH7, JAG1, EPSTI1, ECM1, PTPN22, NAP1L4, NRSN2, TRAM1L1, OR4D1, TNFSF13B, VPS35, NCAPG, DET1, SERPIND1, SERPINE2, TOR1AIP1, MAGEC1, MCM6, XYLT1, SCHIP1, MAFB, GALNT6, SCNM1, CDK6, METTL23, EBP, DHRS3, RAD23B, C1R, CSF2, DDIT4L, DIS3, BKGD, DKK3, SASH1, TBC1D8, SIK3, SDHD, ARHGAP17, SPATA32, SLC44A1, KRT24, TDO2, SPG7, KATNBL1, PEPD, PSMD4, TACC2, IQCE, SLC66A3, SYNC, TPR, GPATCH11, CCDC85B, PLA2G6, NTN1, SSBP1, HIPK1, FIBIN, IL16, CALB2, GYPC, SELENOM, ERLIN2, PHTF2, ASS1, HRAS, F2RL1, GLUL, EDC4, NCOA4, VTA1, PAPSS1, GNG4, NAXD, TUBG1, CHCHD10, NMB, ABHD15, PIBF1, TMEM255A, ADM, CXXC5, TERF2IP, KCNJ2, TBC1D21, ING1, CTBP2, CSGALNACT1, BLTP3B, SPRED2, TGDS, ZW10, KCNMA1, C6orf120, ELP5, TXNL4A, HNRNPA3, UBTD2, PPM1B, SAMD4A, UBE3B, PPL, BMAL1, MCUB, STX8, SMG8, PER3, RAB3B, FKBP11, NOA1, SERPINB2, HMGA2, PRUNE1, RPRD2, ANKRD27, CHMP1A, CYB5R1, SSX3, C1orf21, RASGRF2, CLEC11A, GFM2, LIN37, MEX3C, RAC3, GCA, AUP1, PTX3, ZNHIT3, RAPGEF6, ALG9, SLC22A4, SPATA6L, GPR37, FBXO28, GSE1, OS9, IRS2, PRUNE2, CISD1, RELCH, DDX20, PNPLA8, GDAP2, RPS27A, MAN2A1, PPCDC, SH3BP4, BNIP1, GLRX, CASP7, PRKD3, TPP2, BEX4, B3GALNT1, EDIL3, JMJD6, RHOT1, MPHOSPH9, SOCS5, UBA7, UBXN8, RAD51C, PSMD11, RAB20, MYCBP2, SULT1B1, KSR1, SLC38A9, MLLT11, IMPDH1, NR2E3, C18orf21, ADAM8, SSX1, NDFIP2, KANK1, SCAMP3, TUBGCP3, NR3C1, SLC16A1, NR2F1, MEIOC, CDT1, ITGBL1, INTS12, PSMB3, PIP4P2, ZNF395, E2F4, RNF17, MBD2, MYO5B, SLC12A6, CREG1, SLC25A26, GLO1, DHX40, CTSS, TADA1, NEDD4L, NUP50, SNX21, PLEKHA1, GPSM2, ROBO1, CLASP2, SLC1A4, USH1C, HSPB1, LBH, APPL2, REXO2, HLA-C, CRYM, NMRAL1, DCC, SLC27A3, PLXDC1, CFAP74, MXRA7, LRIG1, LRMDA, MIS12, SRPK2, GOLPH3L, NDP, LYPLAL1, MTMR2, CD58, RBM22, ENPP3, OR1Q1, DHRS11, TNFRSF10D, SDHC, SMARCE1, RRM1, ADD3, GMPR2, LCP1, ALDH3A2, GLRA3, CUL4A, DRAM2, CIAPIN1, CRIPT, RGS1, C11orf68, MRPS2, PCOLCE, RPS25, TES, LGALSL, TNFRSF1B, TM9SF2, DNAJB9, DHCR24, MRPL19, STAMBP, PLSCR3, WDFY1, PABPN1, MITF, TEFM, TBCK, TTC27, PDE4DIP, NDC80, HAS1, ACOT9, HOXB3, MALT1, SLC25A6, DPYSL4, DEF8, LMO2, VWA1, RASSF7, IL6, SLC26A2, UBAP1, MYO1B, DBN1, RNPC3, MAT2B, CTDSP2, FXYD7, TGM2, CLCN3, CARD16, AP1S3, PRPS2, TMPRSS15, NUCB2, LAMA5, DYNC2LI1, VPS72, CPD, EPB41L4B, FAM171B, SCARB1, NDN, LHX8, GALNT10, DNAJC8, PLEKHO1, PCBD1, CPT1A, COL5A1, CDCA2, HDHD2, DIPK2A, RAC2, NEB, EPB41L2, ERLEC1, KCNH3, TMEM59, SFRP2, HK2, SQLE, TOLLIP, RND3, GNAI3, TMEFF1, SPARC, USP25, PTGR3, TMEM45A, DUSP1, SNRPF, TIMP2, RCN2
